Paper: PMC9194475
Gene lists read by software from the paper's tables and supplementary files (Rummagene). Names were converted to human gene symbols, whatever the organism studied; row order is not kept.

Column: DataSheet_2.xlsx-Table_S2-Table_S2_The_gene_sets_for_marking_28_immune_cell_types
Caption: blood samples from control subjects without IA. The detailed baseline information was summarized in **Supplementary Table S1**  Click here for additional data file
Genes (767): BZW2 PROK2 KLRC1 MRC1 GREM2 GZMA EXOC6 FST LCK CEBPA ARL1 PDIA4 ADAM12 MS4A6A CYP27A1 GNG7 NCAM1 PTGS2 AHCYL1 L1CAM CLTB PRSS23 ATIC DHFR STAP1 SCG2 CHST12 SAMSN1 AMT RHOA UPK3A F13A1 IL12A CD68 LRRC42 CNPY3 C2CD4B ETS1 ENG CD27 LTC4S FCRL6 GATA2 CD70 KIR3DL1 SLAMF9 ARHGAP10 TACSTD2 TNIP2 PORCN SELE MPZL1 DPYD BCL6 CD83 ACP5 CASP3 PTRH2 CSNK2A2 CARD8 ITGAL S100A12 CTSS SKAP1 CCL23 CD300E ICAM2 CCL13 ASGR1 AKT3 HNMT TREML1 MICB INPP5F CSTA DEPDC5 CRTC3 IL18BP RPS7 SIK1 GPT2 CLEC9A SETD7 CDA SH2D6 FABP1 IL3RA RNF125 LSP1 SLC7A7 ASB2 CD72 HS3ST1 TNFRSF17 IGF1 CAPG HVCN1 LGMN SIGLEC6 STAB1 CSF2RA KRT23 SELP AIM2 NDUFB9 EXOSC9 ITGA2B DAPK1 BCL2 TOGARAM2 GPR137B KIR2DS4 HELLS CALD1 MDH1 C2CD4A GRIN1 GMPR OFD1 CD38 CD19 ASGR2 ADAMTS3 ABCD1 BTN3A2 HLA-DQA2 NCOA4 FCRL3 PSAP RAB38 CD160 NUCB2 RYR1 UPP1 OSBPL1A GSTA4 ABCB1 MPL DUSP14 FBXO30 LILRA5 FOSL1 CXCR1 TNFRSF1A FCN1 ACTG1 STEAP4 SMCO4 RUBCN CRTAM IGF2 CD180 XPO6 HIGD1A ALCAM CCR9 BCL2L1 CFLAR DAB1 COL4A4 DACH1 CCL3L1 CD302 SIGLEC8 KIR2DS2 ILDR1 IARS1 PDGFRL NKG7 HDC FCAR TREM2 CD101 CD8A CYBB CD55 CD6 IL10RB NCF1 BCL11B LILRB5 SAV1 PTGIR S100A8 CCR7 C1QB ATP5F1A THBD GRB2 F11R FUT5 CXCR6 GZMH PSMC4 ULBP1 SIRPG CDC5L CD33 ACTR3 CD3E CCNA1 MYL6B WNT5B GNLY CTSD RAE1 IL17F PLAU ATP6V1B2 EGR3 TXNIP EZH2 DUSP6 LAIR2 GASK1B EIF1 AXL TAL1 CETN3 P2RY10 IL23A CPM ACADM FGF18 SIGLEC9 GSS IVNS1ABP LIPA IL2RB IL17A CCL3L3 TNFSF14 TPK1 HSPA6 CCL4 AQP9 CRYBB1 SP100 CLEC4C GDE1 KRT80 MAGED1 HUNK RARA IL34 ITGB2 PDCD1LG2 ACTN4 KLF5 FCGR3B ITK CD209 FURIN GPR25 HK3 SELL COL4A1 TIGIT CSF1R HSD11B1 GZMM CTSZ FRAT2 ARHGAP15 ITGB4 ITGAM MICA ABCA1 FCGR3A GAB3 IRF1 GABARAP TNFRSF6B PILRA CASP5 MSRB1 SOX5 FSTL1 AHNAK MC5R CD37 SPP1 CEACAM3 TYRO3 FUT4 FCER1A NRP1 CD14 DOC2B CLIC3 ADAM28 ITGB1 CDH2 DCAF12 CD53 NIBAN3 PKD2L2 RPS24 KLRG1 HDAC9 CLEC17A GPR183 HLA-DPB1 LGALS1 PTGDR2 FRMD4A HSPB6 FOXP3 FES CNPY4 RNASE3 SFXN3 PKM IL21R KIRREL3 CD48 DRC2 C1orf162 IL26 STX4 FCRL5 ZCRB1 NCR1 C5orf15 UBD COX7A2L CCNB1 GPR27 TRAF1 ATM ANKRD22 FFAR2 TREM1 DBNL NCR2 GATA3 CD1D SLC35B3 IL17RC CCL14 GLUD1 SRA1 HDGFL2 FADD CDHR1 RRP12 ST8SIA4 CD69 EMP1 RGS16 LST1 CD86 MINPP1 TMPRSS3 CD40 CD207 ENTPD5 CXCL1 CDK5 FZR1 RUNX2 ICAM3 FTL C5AR2 GZMK CD300LF MS4A2 SH3KBP1 NEFL VCAM1 AKNA BASP1 GNAI1 UQCRB UBASH3A MAK DUSP2 ITGA4 BTN2A2 NOS2 PSAT1 CCT6B ADGRE3 COL23A1 FN1 TNFAIP2 IL17RA RBMS3 CDC25C IL1RN CREB1 SIT1 RAB1A BST2 SEC14L1 SPCS3 HAPLN3 S100A9 DLL4 SMAD4 DARS1 DYRK2 BBS12 CD300LB BACH2 FASLG GPSM3 FCRL2 PLEK SIRPA XRCC6 EIF4A1 AIF1 IL17C S100A4 CLEC5A ADA2 AICDA LDB3 ADAMTS12 FPR1 KIR2DS5 SIGLEC1 CD79B CAMTA1 IFI16 PHLDA1 EIF3M ENPP1 CLIC2 ADRM1 TREML4 CYLD MS4A1 ANXA5 CCL1 FCGR2C ATP5MG NAA16 VNN2 RETNLB NUF2 CCL21 GFPT2 HRH1 COL5A3 CD59 CHST15 ITIH2 SLA ATP10D RETREG1 EVI5 STAT5A B3GAT1 LRP1 ALDH3A2 KRT86 LMNB1 OGT MOCOS CASQ1 LONRF3 KIR2DL3 CDH3 SLC15A3 MARCO DAB2 CDK5R1 KLHL21 MNDA BIRC3 IKZF1 CBX6 CLCN5 KNTC1 DAZAP2 CPA3 F12 FCGR1A SORL1 PLA2G4A NR4A3 FABP5 IGFBP5 PTGS1 CLEC1A MGAM CYTH1 SERTAD2 MMP15 INKA2 RAET1E PELO DLC1 TBX21 KIR2DL1 REPS1 PRDX1 TRAF3IP2 DDX17 FCRLA ELMO2 CXCR2 PQBP1 KLRF1 DDX55 MAN1B1 SIGLEC7 DOCK9 KIR3DL2 PDPN DYNLL1 CSTB CCL26 CCR5 IL17RE KIF11 HOXA1 CSF3R KDM4C GATM ERBB3 BRIP1 ADGRE1 GIPR CD47 NME8 BTNL8 GLS2 GPR65 CD96 C1QC CSE1L CD109 FLT3LG ITGA9 DAXX MLST8 PDE4B TIMM13 AMPD2 FYN BMI1 CDKN3 STAT5B IDH3A RPL37A CYRIA IRAG2 CAVIN2 P2RY14 FERMT3 CSF1 VIM CAPZA1 MAPK7 LRRC32 C1GALT1C1 RNF141 ENC1 SYNM TSLP IGSF6 TIPIN CA2 RPS9 MMP25 NTRK1 PDCD6 CDC7 HLA-DMB CCL18 FGF2 B3GALT2 SNURF SLC18A2 TLR9 CD4 FUCA1 MARCKSL1 CSRP2 RRAGD CD2 ALDH9A1 CCNA2 ST3GAL6 SIGLEC5 ARHGAP25 IL4R DPP4 TOX4 ACAP1 LAMP3 BLK MYC METRNL CLEC4A PARVG CHRM3 CSF2 CYP27B1 ATP6V1A ZCCHC2 PIK3IP1 TCL1A AHCYL2 CD200 AKR7A3 SIGLEC10 ZAP70 METTL21A CLEC7A IFITM2 DAPK2 ALOX15 GLIPR1 HLA-DPA1 RGS1 PRC1 CMA1 CREB3L4 CD3D HLA-DQA1 EXO1 SIGLEC14 TRADD AQP3 DAPP1 CTSG GM2A MMP12 ANK1 HSPA4 CCR2 TNFRSF10C KIR2DL2 HAVCR1 AHSA1 USP9Y ESCO2 B3GALNT1 GPR18 SLC6A4 WIPF1 TNFRSF11A CENPF BIRC5 FZD2 HTR2B NOTCH3 STAC FCRL1 RCSD1 NPL ISM2 LCORL TMBIM6 THUMPD2 TEX264 VNN1 EMP3 BST1 CD22 CD151 MICAL3 HAL LAMC1 FPR2 NFATC2IP CLEC10A FGF7 CD3G MFAP3L HIVEP2 HS2ST1 CTPS1 CFHR3 MMD KLHL7 RTKN2 ABHD3 FCGR2B ZEB2 SPIB CNR2 FKBP4 CD84 CR2 CD7 ATP5F1B HEY1 SDCBP GEMIN6 CNR1 P2RX5 LTK PTGER2 NFKBIA CD36 C1orf54 IL5RA CD52 HLA-E DGKH ABAT TMED2 KANK2 RNASE2 CEACAM8 TLR8 SLC25A37 CCDC88A C3AR1 TAGAP CFL1 IL32 KIR2DS1 UBA52 CRTC2 RNF128 CXCR4 NRP2 ADCY9 GPX1 FCGR2A APOL3 PDE6C CREB5 ALDH1A2 NOL11 LIME1 FCER1G RALB RAB27B TRAT1 CFP CMKLR1 PNOC GPRC5C GUSB LAMP2 PHRF1 PDCD1 IFT80 DLEU7 YBX2 PTGES2 PNPLA6 RDX ELMOD3 PGGHG HLA-DOB GBP3 CD63 MBP FCRL4 ABTB1 CTBS CCL20 ADAM8 APOBEC3A TFEC CCL5 TRIB2 FOSB DNAJC12

Column: DataSheet_2.xlsx-Table_S3-Table_S3_1775_immune-related_genes_collected_in_this_study
Caption: blood samples from control subjects without IA. The detailed baseline information was summarized in **Supplementary Table S1**  Click here for additional data file
Genes (1373): GPER1 CCL3 PTPN11 PTGDR NEDD4 IL17RB HLA-DPB1 CRHR1 KIR2DS3 PLXNB3 PPP3CC F2R PPP4C IL7 ELANE NCR1 CD3G IL2RG TAP2 MSR1 SEMA4D VIPR1 NFAT5 PCSK1 KLRK1 CSH2 PRKCA NR1H4 PF4 PRTN3 KRAS CANX NOX5 LIMS1 PTHLH KNG1 AGT LILRB3 NR2C1 CCL24 CXCL2 TK2 S100A16 TNFRSF9 IL5RA HSPA8 NFATC1 PSMC4 MPL INSL3 SLIT1 GBP2 SHC4 FLT4 TGFA BMP2 BST2 SEMA3D TNFSF13B S100A5 LEFTY2 LCN6 NR0B2 PSMD10 EGF NTS ESM1 IGH ESR1 IL12B ACVR2A CRP CREB1 PDGFD PTGER1 STAB2 NUDT6 FSHB IL18RAP DKK1 RFX5 PSMD13 CD1D CMKLR1 OAS1 ITGB2 GPR33 NFKBIZ CD81 HLA-DQB1 BRAF SSTR2 TAFA5 TACR1 SOS2 IL18 MMP12 IFNA1 NFYB LTBP1 NPY TOR2A IL2 SERPINA3 MALT1 FAM3B IL25 CCL4L1 LMBR1L FCER1G FCN2 BMP5 GPI ACTA1 FGF14 FAM3C FLT3 NFATC2 PLCG1 BPHL IL36RN SEMG2 HMOX1 IL38 SH2D1B S100A6 LOC102724971 NTF3 RARG HLA-B CIITA SEMA4A IFI30 TXLNA ADM LCP2 CCRL2 CCL4L2 UBR1 NFATC3 F2RL1 ARG2 NR1I3 NLRX1 PSMD8 GMFB FGF21 CHUK RBP2 NFATC4 TAFA2 NRG3 FGF13 GREM1 CDNF LEP KIR3DL1 GPHB5 RHOA DEFB105A BIRC5 APLN S100A7A RFXANK SEMA4G PLA2G2A ARTN MLNR AVP ADRB1 KIR2DL5A CD79B PDF DMBT1 TMSB15B ULBP3 CSK GRB2 VEGFD GPR32 HCK TNFRSF21 NRG4 PPP3R2 CCL26 PDGFB PSMD2 NR1H3 FAM3D CYBB CCL15 FGF9 RELB IGF1R DEFB121 PIK3R5 NRG1 CELA1 RAC1 SYK HCST IL23R TNFSF13 CD14 HSP90AA1 NR4A2 ADRM1 TNFRSF11B PDYN LYN GAL TNFRSF1A ACKR3 GCG ACTG1 CBL MAP2K2 CD4 IFNK NGF TKFC ACKR1 CTLA4 NAMPT IFIH1 IFNA17 THRA OXT GRK2 GHRL GCGR PGF PDCD1 TAFA4 CD3E ANGPTL2 PTK2B ICAM1 ECD NPR3 VCAM1 S100G TGFBR2 RLN3 LEFTY1 PSPN SLC22A17 PIK3CA DLL4 PLXNB2 TNFSF4 FGF19 MICB HLA-F NPPA SSTR1 PTK2 BID CD40 JAK1 BACH2 CRABP2 S100A10 S100A7 CGB8 S100Z MDK KLRC2 VEGFB SH3BP2 CLDN4 TFR2 IL37 PLAUR CGB1 TGFB1 HLA-DMB ULBP1 ACKR4 DEFB113 PPP3CA EPO LCN15 TNFRSF1B BMP7 ANGPTL5 BCL3 ESRRB REG3G ADM2 MIF CRIM1 SEPTIN7 TLR3 TG LYZ KLRC3 GZMB TLR8 CRHR2 CBLB CRABP1 MC1R CCN2 THPO TNFRSF4 CCL11 SEMA3F BPIFC IL1R2 FABP9 TSLP NFKB1 PAK1 IFNA5 PSME2 PDK1 CX3CL1 INS NPFF SLURP1 IL17RC IL36R PSMD6 IGF2 MUC4 IFNA21 SHC2 PCSK2 CMTM6 JUND CXCR1 INSL6 B2M HLA-DRB5 SFTPA1 CX3CR1 KL MAPT MARCO NR4A1 FGF7 IL1R1 CSRP1 NOS2 UCN3 IL20 EBI3 DEFB135 SYTL1 IL3RA NOX4 S100A13 ECPAS EPGN SEMA4B IL19 PSMD11 AQP9 CCL2 INSR ERAP1 IFNA7 CDC42 GIP SEMA6D FGF10 IL6R NTF4 TEC PLAU SEMA6A IL21 PAEP RNASE2 VEGFC GDF7 BMPR1B NR4A3 PRLH PML BTC THBS1 CMTM2 BRD8 CD8A LRP1 TNFRSF11A PAK3 SERPIND1 ADRB2 DCD SLC40A1 CSF2 IKBKE TEK RABEP2 CRH AGER FGR PDGFRL NR2F1 NR6A1 GPHA2 IFNA8 CCL19 CCL8 RORB UTS2B DEFA4 VAV1 IFNL3 NFYA CMTM7 FGF3 PLAAT4 KIR2DL2 OPRM1 CTSE CD70 SSTR5 HLA-DOA LCN9 RETN GNLY ULBP2 PROCR SEMA4F OASL SCG2 CSPG5 PLSCR1 PTH IFNLR1 CD247 KCNH2 PTAFR XCL1 IL31RA AGRP TMSB10 OBP2B LCN1 LOC102723407 CNTF IL15RA ANGPTL6 CXCL5 KIR2DL1 ACO1 PPARG S1PR2 LTBP4 DEFB108B TAPBPL R3HDML CMTM3 DEFB103B CCN3 IL9R NFKBIA MAPK8 IL1RAP DEFB107B TSHR APOM BDNF SH2D1A IFNA4 JAK2 EDNRB GH2 ANOS1 CRIPTO3 BPIFB3 MAP3K8 IFNE BLNK SAA2 FGF23 DEFB131A PTGS2 ISG15 HLA-A TNFRSF8 WFIKKN1 PGLYRP3 IL20RB ANGPTL7 EPPIN RBP7 BMP15 ADCYAP1R1 OGFR SCGB3A1 SP1 FCGR3B TPT1 INHA FASLG LMBR1 TNFSF11 STAT3 S100A8 NCOR2 NRAS UNC93B1 MC4R ESR2 CALCRL TNFRSF17 CSHL1 RAET1E CXCR6 SPINK5 NENF PPARD GALP LTF MC3R CCL3L3 DEFB103A PF4V1 PIK3R2 TANK PDGFRB A2M ANGPT1 ITK GDF6 RNASE3 HTR3E DEFB129 LALBA UCN SBDS CCR5 VEGFA TYK2 CXCL1 IL32 DUOX1 DEFB4A HLA-DRB4 TLR4 PDIA3 KIR2DS4 PLXNA2 FABP5 HSPA4 ADIPOR1 PDGFC VAV3 SLIT2 IL10RA IL17RD MCHR1 FGF20 GMFG PAK6 SLC29A3 RORC NR2E3 OPRL1 MCHR2 HLA-DQA2 JAG2 ARRB1 IKBKG LHB S100A1 CCL5 IFNA14 RABEP1 IL31 BPIFB1 TAFA3 APLNR AMBN BMP10 GALR3 IL27 FPR1 FGF16 PSMD14 TNFSF8 HTR3C HNF4G IGK PSMD4 INS-IGF2 HTR3B C5AR2 APOD ORM1 TNFRSF12A HFE TRH PSMD5 HLA-DQA1 TSHB DEFA3 CCR6 PPBP DEFA1 LIFR TBK1 GDF11 TCHHL1 AREG IFNB1 INPP5D CLCF1 DEFB130A IREB2 DEFB118 CD79A CKLF HSPA1L UCN2 IL10RB IL17D RXRA LTBR IL27RA OSGIN1 VDR AIMP1 DEFB126 IL16 FGF12 PTGFR CGB3 PAK5 RXRB FGFR3 DEFA5 PLXNA3 CD1A INSL4 EDN1 MASP2 QRFP GNRH1 GNRHR SDC1 RNASE7 GHSR RNASEL LTB4R CCL21 RAET1G HSPA1B SEMA5B MAPK3 SDC3 AZU1 UBXN1 PRKCQ NPR1 WNT5A PPARA IFNA16 FIGNL2 HDGFL3 LACRT CR2 ENG NRTN CD209 AVPR2 CLEC4M OSTN OLR1 CMA1 LAT RSAD2 ELN AGTR1 ACVR2B NR2C2 PLXNA1 GRAP2 LPA APOBEC3F EGFR CSF3R C5 TGFB2 ISG20L2 COLEC10 IL2RA PSME3 STC1 LGMN MET IL1RN NCR3 CCL20 LGR4 ANGPTL1 NOX3 NR2E1 JUN DEFB114 TMSB4X LCK AKT1 ROBO3 REG1A IL13RA1 TUBB3 XCR1 IL4R CD8B EDN2 NPPB RELA TCF7L2 RETNLB IFNGR2 IL21R CCR7 FGF11 NPPC SLPI CCR8 EIF2AK2 BMP8B APOBEC3A AMH RXRG ANGPTL4 IFITM1 SOS1 IDO1 PROK2 GALR2 DEFB119 LCN2 NR1D1 BMP6 DHX58 FGFRL1 SPAG11B IL33R JAG1 ABCC4 HTN1 IGF2R IL17C TLR7 C3 DES RBP4 TMSB4Y RLN1 AKT2 IL12RB1 CCL28 IGL IL13 CCR1 DEFB136 GRP S100A2 DEFB112 AHNAK CHGA NOD2 GLP2R GHRHR NR2F6 MPO RORA CSF2RA C5AR1 CD74 FOS LANCL1 RFXAP EDNRA RXFP2 SORT1 PRDX2 CCL1 PGR CAT TYMP IFNA6 TNC IKBKB VGF TRHR FLT3LG GRN CTSG PIK3CD SEMA3G CRIPTO TRIM22 NGFR HDAC1 EED FGF18 INHBA RAET1L DEFB106A CRLF1 TNFSF9 PSMC1 PIK3R1 FABP4 DCK OPRD1 CD48 SPP1 KLRD1 DEFB116 NR5A1 PTPN6 KLRC4 ANGPT4 INSL5 CSF2RB AVPR1A GLP1R DEFB127 NR1H2 CGB5 STC2 SEMA6C DEFA1B MIA TAPBP CXCL11 PGLYRP4 ILK TRAF3 MAP3K14 IL17RE PLTP CNTFR HSPA2 ADIPOR2 CD72 MTNR1A FURIN GFAP CGB2 ANGPTL3 IL22RA1 PGC GNAI1 IL9 CD320 PI3 CD86 HLA-E OBP2A RXFP1 TFRC SCT OXTR LTBP2 KIR2DL3 NRP1 PRF1 IRF9 RARA SCTR IL24 CSF1 CHP2 TGFB3 RAC2 SEMG1 CRLF2 TNFSF15 NMB ACVRL1 FGF17 S100A14 KIR2DL4 DEFB104B CHGB DEFB134 FGF2 TLR1 RAC3 TIE1 IL17A GDF10 MAP2K1 PTPRC FGFR1 GDF2 UTS2 PMCH DEFA6 IL1A BPIFB6 HLA-DRB3 S100B MICA PPIA AEN HNF4A ANXA6 CRLF3 IL1B TNFRSF10B IRF3 CCL14 BMPR2 FGA SEMA6B CCL4 PGRMC2 AMELX HSP90AB1 MAVS GH1 S100A9 ISG20 IFNA2 PYY TRIM27 FABP6 CCL22 AKT3 PSMD3 CER1 FGF22 PI15 TYROBP IL15 MTNR1B RXFP3 S100A11 AZGP1 TNFSF12 CCL7 CXCR4 PENK HLA-DRA INHBE DEFB1 CLEC11A GDF3 CD1C IL20RA TAP1 SEMA3A DEFB110 ZC3HAV1 GAST DEFB115 ADA2 AVPR1B SST HDGF KITLG MX1 KLKB1 FGF6 MAPK1 IL11RA INHBB AR PSMD7 CHP1 IRF5 ZC3HAV1L PGLYRP2 S100P SFTPD HJV IL7R CD244 FCGRT CCL18 SAA1 APOBEC3C NOD1 CYSLTR1 NCR2 GIPR FGFR4 HLA-G IL12RB2 CALCR FGF5 CMTM5 CDK4 PLXNB1 SOD1 CD3D TNFRSF10C BECN1 PAK4 ADAR HLA-DPA1 SOCS3 ERAP2 LECT2 DEFB131B MC2R CARD11 CD28 CALCB PTH1R NRG2 RBP1 ACKR2 CGB7 IFNGR1 GDF9 SEMA3E PRKCG DEFB125 GSK3B NDP PLCG2 TNFSF18 CMTM4 FABP7 CALR TRPC4AP HLA-DRB1 KIR3DL2 SEMA7A DEFB128 IL17B NRP2 PPP3R1 IRF1 CCL27 SECTM1 CDH1 LIF C3AR1 TNFRSF10D CMTM8 GDNF GDF15 PTGDS CASP3 CYLD FCGR3A HTR1A CMTM1 VIPR2 GREM2 FYN PSMC6 TNFRSF13C TXK COLEC12 OPRK1 EPOR LTB4R2 OSM BMP3 TNFRSF14 CTSB PTGER4 HBEGF PROK1 LCN12 NR5A2 CXCL14 THRB NCK2 INHBC SDC2 VIM NDRG1 BMPR1A IL3 CCR10 CXCL17 BMP1 ACVR1B IL6ST ORM2 GDF5 XCL2 HLA-C NEO1 SDC4 LCN10 LGR6 DAXX HGF MYDGF NR2F2 TNFRSF13B ROBO1 IFNA10 CXCL13 NR0B1 C8G APOBEC3G CCK BMP4 S100A3 GKN1 SEMA3C CCL16 IRF7 TAC1 NR3C2 APOBEC3H DEFB105B PTX3 CACYBP CCL13 PAK2 PLXNC1 TPM2 PLXND1 CYSLTR2 ITGAV S1PR1 IL18R1 IL23A LCNL1 IL34 STAT1 PSMD1 TAFA1 FAS MBL2 CXCL6 ICAM2 AGTR2 SOCS1 EREG CCN1 CXCL9 DEFB132 IL13RA2 MLN CGA TMPRSS6 NR1I2 PIK3R3 VIP PRLR CXCL12 FPR2 ACVR1C TNFRSF25 HTR3A FABP2 SFTPA2 PTN HSPA6 CSF3 IFNW1 FLT1 SPAG11A CBLC LGR5 FSHR HRAS CCR9 LTB MX2 CD22 IL4 IL11 MSTN TNFRSF19 DEFB104A IL12A PSME1 GHRH PTH2R KDR IFNL1 NCK1 GPR17 CTSL PDIA2 CD1B PPY BPIFB2 BCL10 TLR2 IGF1 PDGFRA HSPA5 BPIFB4 PRL DEFB107A GNRH2 CXCR3 PRLHR BPIFA2 LEAP2 HLA-DOB ROBO2 HAMP LEPR DUOX2 CSF1R IL33 OGN IL36G TNFAIP3 CXCL16 PGLYRP1 PNOC IL6 SHC1 NOX1 IFNL2 ICOS MAPK14 PSMC2 IFNAR1 RAF1 RBP5 BMP8A PIK3CB IL22 AP3B1 IL22RA2 KLRC1 IFNA13 LRSAM1 PTH2 PTGER2 CCR3 BTK PROC NFYC CORT MANF ADIPOQ ITGAL IL26 TGFBR1 PTGER3 IL36A HRG ARAF CXCL10 SHC3 TGFBR3 RASGRP3 CHIT1 TINAGL1 CXCR2 CCL25 IL36B HTR3D SRC LHCGR DEFB130B KIR2DS1 KIR3DL3 CCL23 AMHR2 TNFRSF6B CD1E SEMA5A CTF1 BPI SEMA4C CALCA DEFB124 NFKBIB ALB DDX17 PMP2 CSH1 IL17F CD40LG PRKCB ESRRG S100A12 IFNAR2 GHR FGF4 BPIFA1 CXCL8 NOS1 HTN3 MASP1 FABP12 FGF1 GUCA2A BPIFA3 EDN3 SEMA3B NMBR TMSB15A STING1 NR3C1 PPP3CB IL17RA ZAP70 CCL17 GDF1 PLXNA4 PTGDR2 TRIM5 SKIC2 LCN8 CTSS HSPA1A PRDX1 TNFRSF10A CETP TNFSF10 ESRRA FCGR2B HMGB1 ENDOU DEFB123 HLA-DMA CCR4 CAMP MUC5AC LBP TNFRSF18 VTN IL10 LTBP3 IL2RB TNFSF14 IL5 CXCL3 FGFR2 SLC10A2 PSMC5 VAV2 UMODL1 NODAL MR1 NFKBIE LTA RASGRP1 MMP9 OSMR IFNG PDGFA ZYX FGF8 TNF ELAVL1 PSMC3 APOH PSMB8 CXCR5 PIK3CG KIR2DS5 CD19 POMC FABP3 WFDC2 SLC11A1 RLN2 RIGI IAPP CST4 NR1D2 CCL3L1 RARB DEFB106B

Column: DataSheet_2.xlsx-Table_S4-Unnamed_1
Caption: blood samples from control subjects without IA. The detailed baseline information was summarized in **Supplementary Table S1**  Click here for additional data file
Genes (1558): PDE1C DAAM1 M6PR IL5 FCGR2B WNT4 SH2B3 GNGT1 BDNF MAPKAPK3 CDK4 PPM1A ROCK1 PRKAR1A RAC2 CCR9 IL7 PLA2G6 PRKAR2A CAMK4 RPS6KA4 LAMP2 CXCR2 MAPK14 PLCE1 PYGM TRAF2 CALM1 RPS6KA5 G6PC2 PKMYT1 PSAPL1 RPS6KA2 RASA1 ADRB1 DVL1 PHKG1 PPP1R14A SORBS1 CLTCL1 DUSP10 CCR6 MDM2 TFDP2 TBL1XR1 LIF AP3M2 DNASE2 FGF1 FSHB DHH FLOT2 PDCD1 IL1RAP THBS1 CD79A NFKB2 CHRD MAP3K13 CCL18 AP3B1 NLRP1 FGF3 BCL10 WNT10B CCR4 MAP3K6 BUB1B PPP2R1B CHRM5 PHKB PPP1R12A CXCL2 FGR PPP2R5D WNT5A MAVS AREG CASP8 HK1 P2RX3 PTCH2 NOG SKP2 RBX1 MAP3K2 CCL4L2 WNT1 YWHAE PLN ORC2 FGF11 TP53I3 IRF5 TNFRSF10A PLA2G3 VDAC1 HK2 TSLP DRD1 CXCL11 YWHAQ TOLLIP PRKDC PRKAG2 BIRC3 FRAT2 CTNNBIP1 HDAC1 PPP2R1A DUSP5 SH2D2A DLL4 ACVR1 NFATC1 GHR CALCRL ADAM17 MAPK13 EGF MAPK11 STK11 PRKG1 ORC3 CARD18 CPT1B PTEN IL22RA2 LIPE PCNA AQP7 PLCZ1 KCNMB1 TLR2 NCK1 RPRM HSP90B1 GNG11 GGA2 SLC17A5 ADCY5 PLA2G2E CAPN2 FGF22 MFSD8 MAPK8IP3 SLC8A3 DUSP2 CYCS CSH1 IFNA6 APC2 AP1M1 PTPN1 PTCH1 CTSO PLD1 ANGPTL4 STAT5B DNASE2B IRS1 PTGER1 CACNG8 BTK MAP3K3 CDKN2B GRK2 P2RX1 CCL20 PDE1B ATP2A1 JUN RBPJL ACP5 IL19 TP73 CASP7 TLR9 HEXA SOX17 RAMP1 NGF SMAD4 ERBB3 ATP2B2 LAPTM5 CXCL12 CXCL6 CAMKK2 IRAK1 DBF4 CCR1 HRAS IL13 PAK1 FOS NCOR2 IL1R2 SOCS7 GRIN1 GRK1 FOXO1 ADCY4 KCNMB4 ARHGEF12 MYH11 PPP3CB MMP7 MAP3K8 PPP2R5E CCNE2 INHBB GNRHR SESN1 ADCY7 PLCB2 IL1R1 ACAA1 SP1 GLI1 NAGPA PIAS3 PHKA1 TGFBR2 GBA1 IFNK PIK3R2 BMPR2 WNT9A CACNB3 MYL6B DCN IL11RA TIAM1 PORCN RIPK2 ATP2B4 MAP3K11 CCND3 PRDM4 FGF14 GNAL GUCY1B1 CDC20 HSPA1L IL4 RAMP2 ZBTB17 BCL2 COMP TNFSF10 FGF19 TBK1 IDS NLRX1 TAB2 INHBE GNG7 DBI EIF4E2 RUVBL1 AP3M1 ABCB9 ARHGDIA WAS PTGIR GNB2 ATF4 SH2B2 GNA15 MAPK9 MOS GADD45B CREBBP CD72 IL20RB FZD7 RPTOR MYC AP4M1 TLR7 ACSL6 SOCS2 PLCB1 P2RX2 ERBIN PLA2G2D NTRK3 CD81 TRADD IL5RA GNG8 IFNA10 CALD1 CALML5 CCL21 CCR10 EI24 BTC CYSLTR1 ENDOD1 ACSL5 NAGA BMP7 CTSE MAX CARD6 CYSLTR2 CTBP2 PLA2G1B VDAC3 NTRK1 PRKCB TNNC2 GUSB IL15RA GNAS PPP1CA PLTP ESPL1 ADIPOR2 PRKCD SOCS1 FRAT1 CSNK1A1 IL12RB1 IFNE RCHY1 CBL KAT2A SLC27A4 MALT1 PRKAG3 PRICKLE1 DDX3X NKD2 STAM FADD CCL3L1 RASA2 TTK AP1B1 CXCL14 FGF21 GDF5 GRAP2 PSENEN TRIM25 WNT8B PDGFRB GAB2 NPR1 WNT16 SMURF2 TNFRSF1B AP1G1 SMAD7 LEFTY1 INHBA LCP2 CTSL PLA2G2C TP53AIP1 ZFYVE9 SPRED1 FGF4 HEXB TYK2 CACNG4 P2RX4 CD3G CHRNA7 FYN ADRA1B IFNLR1 KIDINS220 LCK NAIP CHEK2 GGA1 AXIN2 IGF2R PAK5 RASGRF2 CSF3 PRKACA ZAP70 CDC25C GTSE1 APOA5 MAP4K3 DDB2 CACNA1G LIFR SOS1 PDGFB CSNK1E CGA FZD6 AGRP HRH2 IRAK3 PPID HRH1 TAOK1 VEGFB MMP14 CCND1 RICTOR FABP7 STAT4 HGSNAT CSF2RA MAPK8IP2 PTK2 EXOG LEFTY2 BID APOC3 ADCY8 SLC25A31 GNG4 UCP1 ACADL WNT7A MYLK3 FZR1 RXRA CYLD BTRC MAPK8IP1 PCK1 ANAPC4 LEF1 CHP1 STING1 MCM5 CCL5 PTPN11 SFRP2 FOSL1 PPP1CB ACVR2A CCNB3 JAK2 NOD1 PPP2CB MAGED1 STEAP3 PPP1R3A ISG15 SPHK2 BAD RYR1 ABL2 INHBC CAMK2A PPARD SUMF1 NTF3 CDK7 UBC IGF1 GRIN2C RELA GALC PAK4 GNAI3 VDAC2 CDC42 DUSP4 PLCD3 BUB1 MAP3K14 CHP2 FBP1 GRPR LHB GYS1 ELK1 MYL9 CCL2 MAP4K1 AP3S2 CACNG2 NLK HSPA1B IL6R IL1B GADD45G DTX3 YWHAB PPP2CA CDC23 NFATC4 ANAPC13 GDF7 CTNS CASP10 NPC2 IFNA2 MRAS BMPR1A ACACB FBP2 KCNMA1 CACNA1I CCR5 CSNK2B PDGFA GSK3B PTPRF RRAS SMAD5 CISH JAK3 PHKG2 CAMK2D NOS3 BLNK EHHADH CCL14 LGMN ATP6V0D1 MKNK1 NCSTN CCL25 SOS2 CDK1 CYP4A11 MAP2K7 AKT3 DLL3 FZD3 LBP IL10RA CALM3 WIF1 GRK7 ATP6V0A1 ARAF CHRM1 HK3 MPL HCK KCNMB2 CRK CSNK2A2 PLA2G12A CDKN1A MCM2 CR2 E2F5 KAT2B JUND CD14 NRG3 IL3 SLC8A2 FZD2 DTX1 DFFB PRL RASGRP2 SLC27A6 WNT11 CSF2 PXN INSR IL9R IL4R YWHAH TCF7 PF4V1 PRKAA2 AMH E2F2 GRIN2A ATP6V0C PMAIP1 NFKBIA CTLA4 ADIPOR1 RYR2 GNAI2 SERPINE1 ULK3 MAML2 TSC2 CD80 SGSH XCL2 PSEN2 P2RX7 SCP2 ASAH1 LY96 CACNA1E RAPGEF2 NRG1 PRKCZ FASLG SREBF1 OLR1 PTK2B VEGFC LILRB3 JAG1 IFNAR1 CD40 ACOX1 GCK TRIP6 ADCY1 CASP3 PRKCI GNA14 IRS2 RASGRF1 THBS4 CCR8 NRG4 POMC PF4 ATM CAB39 AGA MAD2L1 EPO SHC4 SYK IFNA17 MCM6 RPS6KA1 MAP3K5 ATP6V1H ACVR2B ACOX2 GLI2 CCNB2 FRS2 PRKAA1 HTR2A PLD2 CALM2 ATP2A3 HSP90AB1 CTSW PAK6 GRK5 CCL28 PLCB4 NODAL WNT9B PTPN7 CTSF SMAD2 CCL23 SMAD3 FBXW11 PTAFR TFDP1 TRHR DAPP1 VEGFD CSNK1G3 BMP6 LAMP1 SRC KCNMB3 MAPK8 ULK2 XCL1 CTSK TRPC1 CER1 ARRB2 TP53 STAG1 GNRH1 APOA1 EPOR DUSP14 IL13RA2 IL15 GUCY1A1 CACNA1C PLA2G12B YWHAZ THBS3 LIPA FABP3 ATP2B3 PLCG2 FASN YWHAG FGF7 ARHGEF1 DHX58 BMP4 GRB2 CYP8B1 CCR7 GNS GAB1 RNF125 E2F3 PYDC1 PIAS1 PPP3CA CXCR5 CCL27 CPT1A MAP3K20 NRAS SOCS3 PYGL ZMAT3 GAA ME1 ARRB1 RRAS2 ORC1 PTCRA ACP2 CACNB2 CACNA2D1 ADORA2A CHD8 PRKCA BDKRB2 ABL1 CDC45 RBL1 HES1 TGFB1 TCIRG1 TNFRSF1A CTSG STRADA IL10RB LAPTM4B IL12A HTR7 FZD9 PPP1CC BCAR1 FADS2 CDKN1B MCM4 HSPA1A STAG2 ECSIT CSNK1D CDKN2C SLC2A4 KDR CIRSR ELMO1 PTPN6 RRM2 IRF3 CARD9 FZD1 CX3CL1 SESN3 FGF17 PPP3CC PDE3B RIPK1 CHRM2 GNAQ ULK1 RB1 CSF3R FZD4 CTSZ CXCL10 GSK3A SUFU BMP5 MCM7 TGFB3 SPRY3 HSPA2 DKK1 PPP1R3C IFNAR2 SIKE1 P2RX5 CD40LG MANBA IGFBP3 PIK3AP1 HSPA8 LFNG MAML3 INPP5K TAB3 FST CYP7A1 CHEK1 EP300 BMP2 PHKA2 GRIN2D CCR2 CXCL3 PTPRR INS MAML1 RPS6KB2 TANK ARHGDIB SFRP4 ARSG SLC2A1 PDE1A XCR1 G6PC1 ACADM CCL4 NPR2 CCL24 CACNG5 XIAP CDC16 PIAS4 EIF4EBP1 THBS2 IFNA13 TNNC1 CXCL16 MMP1 AVPR1B SESN2 CDC6 SRF HYAL1 PIM1 TCF7L1 CTSS IL20RA CLN5 SMAD6 CCL15 HTR6 TGFA ARSA CCNA1 MCM3 SHISA5 NFKB1 CD63 TLR6 F2R CSNK1G1 VEGFA SFN ID2 NFKBIB SPRY4 E2F4 NTF4 RFNG CALML3 MAP2K1 CXCR1 IFNGR2 SMC1B AP1S1 AXIN1 TICAM2 EDNRB CCND2 SPRY1 PRKCG PLA2G4A CCR3 ITPKA WEE2 TAB1 CUL1 MAPT NCF1 CD38 MAPKAPK2 SERPINB5 WNT8A CASP1 SMURF1 AMHR2 TNFRSF10C GNA13 ANAPC2 PLCD4 HSPA6 FLNC RAC3 DAAM2 PTGER3 SHH VANGL1 CD8A CDC25A BMP8B FGF6 CALML6 WNT6 LYN GGA3 CACYBP RBL2 CCNG2 DTX4 WNT10A PDGFRA CACNA2D3 ANAPC7 CTSH CTSB SORT1 CXCL5 E2F1 MAP2K5 FLNB BUB3 LEPR CCL17 ORC5 CD79B CACNG3 PERP SLC8A1 CLN3 CARD11 GK FZD8 PIK3CG CASP6 ORC4 FUCA1 GNB1 OTUD5 PIK3CD ATP6V0A4 CASP5 ACSL1 CD3E HTR4 SLC25A5 HDAC2 PPARG JMJD7-PLA2G4B GM2A CXCL9 NRG2 SLC27A5 MAP2K6 IL11 SPP1 PLCD1 PIK3R5 MAPK10 NOTCH3 DVL3 ACOX3 DLG1 ATG12 BDKRB1 NOTCH4 CRKL AP3B2 CXCL8 RAMP3 CCNA2 CYP27A1 ACSL4 PRKCE ADORA2B PRLR DUSP7 IFNA8 CDC14B STK4 AP4E1 BCL2L1 FZD10 FABP6 SMPD1 WNT7B CXXC4 IRAG1 SMC1A CARD8 WEE1 PLIN1 PTTG1 CBLC CYP4A22 MAPK12 PIK3CB APOA2 CDKN2D TICAM1 ZFYVE16 CDK6 JAG2 PYGB MAP2K3 CCL11 VAV1 DDIT4 HTR2B RPS6KA6 PDPK1 GNPTG P2RX6 GNRH2 PPP1R3B NFATC2 ACTA2 PTGS2 IL6 BBC3 ARHGEF11 CCL7 PIAS2 LAPTM4A FABP1 APC PDE3A IL6ST MEFV PTTG2 IRAK2 IL2RA FGF12 STMN1 AIFM1 HIF1A PREX1 ITPR1 ATP2B1 LTB4R2 SKP1 ADIPOQ RASGRP3 CD28 FGF5 SLC27A1 GH1 CACNG6 GNB4 LRP5 PIN1 ADCY9 MAPKAPK5 TAOK2 PLA2G10 IL22RA1 GNG2 NOTCH1 TACR1 IDUA IL2RB CACNA1F GNG3 CCL3 CTSV GNG5 CTSD ATP6V0B ATP2A2 PYCARD BIRC2 MAD2L2 HMGCS2 CDC14A HSP90AA1 TNF IFNGR1 GRK4 RAP1A IL13RA1 ABCA2 NPY RAF1 TNFRSF10D TLR1 RASGRP1 GLA CNTFR STK3 FAS ENTPD4 KRAS MAD1L1 FGF23 SFRP5 HTR2C PRKCH IFNL1 CAB39L GRK6 TRAF3 GK2 FABP4 DUSP8 SH2B1 CSNK1A1L ANAPC5 WNT3 STAT1 GNAI1 LHCGR RPS6KB1 IFNA5 BST1 SMC3 EIF4E1B CTBP1 CD8B AP3S1 HHIP PTPN5 PPP3R2 NLRC4 CCL16 LRP6 IRS4 SHC2 RXRG TKFC IRF7 TPP1 PLCB3 MAPK7 EIF4E DVL2 ICOS CCKBR ADRA1D FGF18 IL2 PPARGC1A MAPK3 LAMTOR3 RHEB ADRA1A GADD45A CCL1 NOS1 CACNA2D4 VAV2 CCL3L3 IL12RB2 SCD TIAM2 CLTB DKK4 PRKAB2 ID3 FGF2 PRKAB1 ANAPC11 IKBKB CDK2 IFNA1 IKBKG NUMBL ATP6V0D2 ATG5 PLA2G2A INPP5D ID4 RPS6 ELK4 PLA2G4E CXCR6 TRAF6 IL12B BRAF OSMR DUSP1 RPS6KA3 PLA2G15 PPT2 ACSL3 TACR3 RHOA OXTR MYLK TACR2 CFLAR FGF10 COP1 TNFRSF10B CD19 PITX2 IFNB1 CDC7 MAP3K4 CSNK1G2 AP4B1 PIDD1 MDM4 ADCY6 MYD88 ZNF274 IL9 WNT2B WASL CAPN1 MYL6 GNGT2 CCL19 TNFAIP3 ITPR3 CDC26 BAX CHRM3 MAPK1 PKLR DFFA GLI3 GNA11 CDC25B TBL1X MAP2K2 TCF7L2 SHC1 NEU1 FGF13 AZI2 EREG CDKN2A SPHK1 SFRP1 ITK PLA2G5 NKD1 STAT2 SPRED2 EGFR DDIT3 AP1S2 CXCR4 NTRK2 PRKAG1 WNT5B FABP5 PTPRC IL26 IFNL2 CSNK2A1 GRK3 GRM1 ENDOG PSEN1 HSPB1 GNB5 ATP6V0A2 CD82 SPRY2 ITPR2 FOXO3 HTR5A PAK2 IFNA14 PIK3R3 CACNA1A CLTA NFATC3 ATR MAP3K7 LAMP3 NAPSA NOD2 SMAD9 PRKAR1B CX3CR1 CD164 AVPR1A HES5 CCNB1 ERBB4 DAXX AP3D1 LEP MS4A2 CD86 CDC27 CNTF CAMK2B ANAPC1 NR4A1 PPBP APAF1 IFIH1 MECOM TBL1Y LPL CCNE1 SIAH1 IFNW1 FGFR1 GRM5 DOCK2 AKT1 MTOR DUSP9 PPP2R5B DKK2 PRKACB OSM NUMB FZD5 CACNG1 PRKCQ TLR4 FCER1A TBXA2R MMP2 MEF2C GALNS MAP3K1 LAT ZIC2 IFITM1 MAP3K12 RIGI MAP2K4 RAP1B APH1A CACNA1B PPP1R12B IKBKE CXCR3 GNG10 NOS2 ILK SCARB2 PPP2R5A FGF16 MKNK2 PPM1D GLB1 CD247 EIF4B IL23R IL2RG SMAD1 TLR3 AP4S1 NAGLU GUCY1A2 DTX2 PPP5C AKT2 IFNA7 SNW1 PRKAR2B PSAP FGF9 EXOC7 STAT6 PRKACG CAMKK1 ANAPC10 IFNA16 VANGL2 ACACA IL18 ROCK2 SLC11A2 VAV3 AP1S3 PPT1 CCNH ORC6 LRP2 PLA2G2F LTBP1 ERBB2 PLCG1 IFNL3 GNG13 CCL13 FGF20 RHOQ RAD21 NLRP3 PPM1B NCK2 PIK3CA SMO SLC27A2 NFAT5 CACNA2D2 ADGRB1 CTF1 ADCY3 IL3RA SHC3 SLC11A1 MAP4K2 CD36 FLNA IL10 DRD5 FGF8 GDF6 SLC25A6 BEX3 CCL8 TAOK3 CBLB HBEGF STK36 SENP2 PPP3R1 RBPJ ACTG2 GNPTAB JAK1 RAPGEF1 CD68 CACNB4 DLL1 CAMK2G FGFR4 CHUK WNT3A PRICKLE2 EDNRA AP1M2 SOCS5 IHH DUSP16 PLA2G4B PIK3R1 CCNG1 TRIP10 CDKN1C ADRB3 TIRAP CXCL13 GAS1 DDX3Y RRM2B ATP6AP1 TLR5 PPP1R3D IL22 CACNA1H CPT2 IRF9 PRKX CSF2RB SCD5 CD22 PTGFR IL7R FCER1G CCL22 IL21 MYLK2 IL21R SOCS4 FGFR3 FABP2 ATF2 ARSB NTSR1 STAT5A CLTC CCKAR CTSC GNB3 MCOLN1 IL1A RYR3 PGF IRAK4 WNT2 SLC25A4 CD4 NR1H3 AGTR1 ADCY2 CACNB1 GNA12 GH2 ID1 ITPKB PLK1 PPARA CTSA CACNA1S MLST8 TEC TPO IL20 RXRB NPC1 MFNG FGFR2 NF1 BMP8A NOTCH2 SUGT1 CTNNB1 STAM2 TGFB2 ADRB2 TBKBP1 DUSP3 RAB23 TLR8 CACNG7 STAT3 CACNA1D CD3D PSTPIP1 CPT1C IFNA4 CASP9 FLOT1 RASGRP4 MAP4K4 NGFR TSC1 IFNG CRLF2 DUSP6 PAK3 RELB GYS2 CXCL1 DTX3L MAN2B1 IFNA21 PARD3 CLCF1 IL23A ACVR1C GNG12 CCL26 PPP2R5C IL24 NFKBIE BMPR1B PCK2 TGFBR1 RAC1 CSK ACVRL1
